Source: Rummagene, which extracts columns of genes from supplementary tables. Genes are given as human symbols even where the study used another organism, and not in the table's order.

Genes (601): ABCA1 ABCA5 ABHD2 ABL1 ACSL5 ACTC1 ACVR2A ADA ADAMTS2 ADAMTS7 ADAMTSL2 AHCYL1 AICDA AKR1C2 ALDOC AMMECR1 ANO2 ANO6 AOC3 AP1M2 APOA1 APOLD1 APP ARCN1 ARF1 ARK2C ARL3 ARMC3 ARRB2 ASPH ATF3 ATP1A2 ATP2A3 ATP5PF ATP8B3 B3GAT3 B4GALT1 BAIAP2 BANP BAZ2B BCL2L10 BDNF BEX3 BICDL1 BIRC3 BOK BPHL BRSK2 BST2 C1S C1orf35 C3 CA6 CA7 CA9 CACNA1G CALCR CASK CASP2 CBFA2T3 CCL11 CCL20 CCL3 CCR9 CD1D CD300A CD40 CD80 CD84 CD8A CDC5L CDH6 CDH8 CDKN2C CDKN2D CEP55 CFAP20DC CFL2 CHAF1B CHD9 CHRNA4 CHST1 CLCN3 CLEC10A CLSTN3 CMTM8 CNGA3 CNN1 CNTN2 CNTN4 COL17A1 COL18A1 COL1A2 COL5A2 COX17 COX8A CPA6 CPO CPT1A CPT2 CPVL CROT CRY1 CRYL1 CST6 CTCF CTDSPL2 CTNND2 CTPS1 CTSA CTXN1 CXCL10 CXCL11 CXCL9 CYGB CYP11B2 CYP26B1 CYP4F12 DDR1 DDX3X DEDD DENND3 DES DHRS3 DHRS4 DIAPH2 DLG2 DOCK3 DPF1 DRC7 DSG3 DYRK1A E2F8 EAF1 EBF3 EBI3 ECE2 EDA2R EEF1A2 EGLN3 EGR3 EHD1 EHF EIF2S1 EIF3B EIF4G1 ELAPOR1 ELP4 EMB EMC3 EML4 ENTPD5 EPHB6 EPO ERF ETFB EVL EVPL EYA1 EYA4 F3 F9 FADD FADS2 FAM13B FAM76B FBLN1 FBN2 FBXO41 FCER1G FCGBP FDPS FERMT2 FEZ2 FGF13 FGFR2 FIG4 FLAD1 FLT1 FN1 FRMD3 FRS2 FTL FUNDC2 FYB1 GAA GABRG1 GAK GALNT7 GAS6 GCFC2 GEM GJA1 GK3 GNA14 GNAI1 GNAI2 GNAO1 GPATCH4 GPC4 GPER1 GPRC5A GPS2 GREM2 GRHL3 GRIA3 GSDMB GSTM3 GSX1 GTF3C2 GUCY2C HABP4 HAP1 HAVCR2 HCK HDAC2 HDAC5 HFE HGD HIVEP1 HK2 HLA-DRB1 HMGA1 HMGN3 HOXB4 HOXB6 HOXC10 HOXC5 HPCAL1 HS3ST5 HSPA8 HTR2C HTR6 HTRA4 IARS1 ID2 IFI27L2 IFIH1 IFITM3 IFNAR2 IFT57 IGF1R IGF2BP1 IGF2BP3 IGSF3 IKBKB IL10RA IL15 IL17RB IL18RAP IL1RAPL1 IL25 IL32 IL4 IL6 IMPDH1 INO80E INSM1 INTS6 IPO5 IRAK1 IRF1 IRF2BP1 IRF9 ITGA8 ITGAV ITGB7 JADE1 JAG2 JMJD6 JUND KCNA7 KCNB2 KCNE2 KCNK16 KCNQ4 KCTD6 KCTD9 KEL KIAA0586 KIF19 KIF1B KLF8 KLK5 KLKB1 KRT19 KRT33B KRT85 KRTCAP2 LCOR LCP2 LDHB LGSN LILRB1 LILRB2 LIME1 LIMK1 LIPE LITAF LMO7 LMTK2 LNPEP LONRF3 LOXL3 LPAR3 LRFN4 LRRC8A LRRFIP2 LRRK2 LSM14A MANBAL MANF MAP1LC3A MAPKAPK3 MARCHF5 MARCKSL1 MATN2 MBD1 MBNL1 MBNL2 MCAM MCFD2 MCM4 MCM6 MCM7 MCM8 MDFIC MDK MEOX2 MEPE MGST2 MIDN MIF MINDY2 MISP MMP23B MOB1A MRPL12 MRPL15 MRPL4 MRPS18B MRPS2 MS4A1 MSANTD2 MT1X MTCH2 MTLN MTUS1 MVB12B MYCBPAP NACA NALF2 NCF2 NCKIPSD NCOA2 NCR3 NDNF NDP NDST2 NDUFC2 NDUFS1 NFATC4 NFIL3 NGFR NHERF1 NIPBL NLE1 NME1 NOL4 NOS2 NR2C2 NR6A1 NRF1 NRG1 NRXN3 NUCB1 NUPR1 NXPE2 NXPH1 OCRL OGDHL OMD OMG OR2A4 OR5M1 OR8B12 OR8H2 OTUB2 OTUD7B P2RY8 PAK6 PALLD PARP11 PARP8 PARVA PAX3 PAX6 PBK PCBP1 PCGF2 PCLAF PCMT1 PCNA PCOLCE PCP4 PDE4B PDE4D PDPK1 PDPN PER3 PGLYRP1 PHF21B PHF6 PI4KB PICALM PIGN PIK3R1 PKN3 PLA2G4C PLCB1 PLCD1 PLK1 PLK4 PMEPA1 PNO1 PNPLA2 PNRC1 POLR1G POM121 POMT1 POU4F2 PPARA PPIB PPIG PRAG1 PRICKLE2 PRKACA PRKAG1 PRKCD PRPF19 PRRX1 PRSS41 PSMA5 PSMA7 PSMD4 PSMD7 PSTPIP1 PTCHD1 PTCHD4 PTGR3 PTMA PTMS PTP4A2 PTPRE PTPRR PURA PURG RAB10 RAB38 RACK1 RAD9A RALGDS RAPGEF2 RBBP4 RBM12 RBM28 RBMS1 REG4 RELT RFTN1 RGS3 RHOA RHOB RHOG RIOK3 RIPK2 RNASE9 RNF149 RNF19B RNF34 ROPN1B RPL10A RPL17 RPS15 RPS2 RRP15 RTL3 SAMM50 SATB1 SCGB1A1 SCOC SDF2 SEC13 SEMA4C SERINC3 SERPINB6 SESN1 SESTD1 SETX SGIP1 SGK3 SH3BGRL3 SHC1 SIK3 SLA SLAMF1 SLC1A1 SLC1A7 SLC25A14 SLC25A6 SLC35B2 SLC43A1 SLC71A1 SMAD3 SMARCA2 SMC6 SMO SNRNP25 SNX31 SNX9 SORCS3 SORT1 SOS1 SP7 SPATA6 SPATC1 SPINK2 SPOPL SPRYD7 SPTAN1 SPTBN1 SSBP3 STAMBP STK3 STK38L STOML2 STX16 STXBP6 SYS1 TCERG1L TCF3 TCL1A TERT TEX10 TGFBR2 THADA TIMM10B TIMM8B TLR3 TLR4 TMEM102 TMEM108 TMEM156 TMEM160 TMSB10 TMSB15A TMSB4X TNFAIP3 TNFAIP6 TNFRSF10A TNFRSF1B TNRC6A TNRC6B TOR1AIP2 TPBG TPR TRAF4 TRAK1 TRDN TRIAP1 TRIB2 TRPM3 TSPAN13 TSPAN4 TSPAN7 TSPYL2 TUBE1 TXNIP TYW1 U2AF1 UBE2H UBR5 UBXN1 UBXN10 UCN UHRF1 VDAC1 VPS72 WASHC1 YARS2 ZBTB16 ZBTB8B ZFC3H1 ZFPM2 ZFYVE26 ZMYM2 ZNF185 ZNF407 ZNF408 ZNF432 ZNF641
Column: EMS117977-supplement-Supplementary_Data2.xlsx-6235_preselected_GeneSets-Unnamed_206
Caption: run the final BubbleMap analysis, we used a total of 24 selected gene sets (**Supplementary Data 2**)

Genes (604): AADAT ABCA8 ABCC1 ABLIM1 ACADL ACADVL ACAT1 ACTB ACYP2 ADA ADAM19 ADAMTS17 ADAMTS18 ADAMTS20 ADAMTSL5 ADAP2 ADCYAP1 ADH1B ADK ADORA2A ADRA1B ADRA2A ADTRP AHCYL1 AK5 AKT2 AKT3 ALDH1A1 ALOX5 AMER1 AMMECR1 ANGPTL2 ANK1 ANKRD35 AP1AR AP2A2 APOA1 AQP9 ARCN1 ARHGAP20 ARHGAP6 ARID1A ARL3 ASPDH ASPHD1 ASPSCR1 ATAD3B ATG10 ATG16L1 ATP2C1 ATP5MC3 ATP5MGL BABAM1 BBLN BCHE BPIFB3 BRMS1 C16orf89 C1QB C1orf54 CA5B CABP1 CACNA1B CACNA1C CACNA1D CAMK1D CANX CAPZA2 CAVIN2 CBFA2T2 CCL13 CCL14 CCN4 CCZ1B CD1B CD40LG CD63 CD83 CDC42EP5 CDCP1 CDK6 CDKN1A CEP55 CEP70 CHAT CHMP2A CHP2 CLDN2 CLDN8 CLIC4 CLIP2 CLSTN3 CLTB CNGA3 CNN1 COL11A1 COL18A1 COX7B CPNE6 CPOX CR1 CREBZF CTCF CTDSP1 CTNND1 CTSZ CTTNBP2NL CUL5 CXCL14 CXCR3 CYP4A11 CYP4F8 CYTH3 DAPK2 DARS1 DBNDD2 DCBLD2 DDB2 DDX21 DDX3Y DDX55 DIO2 DLG2 DLG5 DPP4 DTX1 DUSP5 DYRK1A EAF2 EBF1 EBF2 EBF3 ECT2 EDN1 EEF1E1 EFEMP1 EGFL6 EGLN3 EGR2 EGR3 EI24 EIF3C EIF4A1 EIF4G1 EIF4G2 ENPP4 EP300 EPHB3 EPS15 ERAP1 ERMAP ERRFI1 FABP4 FADS3 FAM117B FAM180A FAM76B FANK1 FAS FBLN1 FBN1 FBN3 FBXW7 FCGRT FDX1 FER FES FGB FGF10 FILIP1 FNDC3B FTSJ1 FUZ G3BP2 GALNT1 GARRE1 GATD3 GBA1 GDI2 GFI1B GJB6 GNL2 GOPC GPC4 GPX2 GRINA GTF2A1 GTF3C1 GUCY2C H2AC25 H4C15 HDAC4 HDAC9 HDLBP HES1 HIC2 HIVEP2 HIVEP3 HJV HMGA1 HMGB1 HMGN3 HMMR HOXA5 HOXC10 HOXC11 HOXD9 HS3ST2 HSF2BP HSPG2 IAPP IARS1 ICAM1 ICAM3 IDH2 IDH3A IER3 IFI27 IFIH1 IGF2BP1 IGFBP6 IL10RB IL1R1 IL22 IL26 IL32 IL33 IL4 ILF3 INS IP6K1 IP6K2 ISG20 ITGA2 ITGAL ITGAV ITGB1 ITGB1BP2 ITGB2 ITGB8 ITIH3 ITPKB JUN KANSL1L KAT6A KBTBD8 KCNA6 KCNH4 KCNIP3 KCNMB4 KDM3A KDM4A KDM6A KIF1A KIF1B KIRREL3 KLF11 KLF2 KLF4 KLHL35 KLK13 KLKB1 KNG1 KRAS LAMP2 LAMP3 LCE2A LCOR LCP2 LEPR LGALS3 LGALS9 LIMA1 LITAF LMO1 LMTK2 LPGAT1 LPL LPP LRP11 LRPAP1 LSM3 LSR LY9 MAGEA10 MAGEA11 MAMSTR MAN2B1 MANF MAP3K3 MAPK9 MAPRE3 MARCHF6 MATN1 MATN2 MAZ MBD4 MBNL1 MBNL2 MCL1 MCM6 MCUB MEA1 MED15 MEIS1 MEX3D MGLL MICOS13 MICU2 MKI67 MLN MPHOSPH10 MPO MPP3 MPRIP MPV17 MRPL37 MRPS15 MRPS6 MSANTD2 MT1E MTPN MYLK MYRF NAIP NCDN NDP NDUFS1 NELL2 NEURL1 NFE2 NFIL3 NFKBIE NHERF1 NIPSNAP1 NKX2-1 NLRP3 NME1 NOL4 NOS1 NOTCH1 NR6A1 NRG2 NUCLEOLIN NUDCD1 NUP153 NXF1 NXNL2 OGDHL OMA1 OPHN1 OR10G8 OR2V2 OR8H3 OSBPL3 OSM OTX2 P2RX5 P2RY14 PADI4 PANK2 PAPLN PAPSS2 PARP12 PAWR PAX6 PCDH1 PCDH7 PCDHA12 PCDHGA5 PCMTD1 PCOLCE2 PDE4B PDE6D PDE7A PDGFB PDGFRA PDK4 PDX1 PDXP PF4 PGM5 PHC2 PID1 PIK3R1 PIP4K2A PIP4K2B PLCB1 PLCB2 PLCXD2 PLD1 PLEKHM2 PLPPR1 POLM PPARA PPFIBP1 PPIAL4A PPM1D PPP1R15A PPP1R3B PPP3CA PRDX2 PRF1 PRKAG1 PRMT2IP PRRC2C PRRG4 PRRX2 PRX PSMA6 PSMB7 PSMB9 PSMC6 PSMD13 PSMD3 PSMD4 PTCHD1 PTDSS2 PTGIR PTGIS PTGR3 PTMS PTPRR PUM2 PURA PURB PYCARD QTMAN RAB13 RAB30 RAB32 RAB33A RAB3IL1 RAB4B RACK1 RAI2 RAMP1 RANBP1 RASGRP4 RBL1 RBM26 RBMXL2 RCN1 REL RETREG3 RFC5 RGS16 RHOA RNASEH2A RNF121 RNF125 RNH1 RPL18 RPL18A RPL22 RPL27A RPL29 RPL32 RPLP1 RPS15A RPS3A RPS5 RPS6 RRAGA RRBP1 RRP15 RS1 RSBN1 RSF1 RUNDC3A RXFP2 RYR2 SAT1 SCEL SEC24C SEC24D SEC31A SEC63 SELP SEMG1 SEPHS2 SERPINB11 SERPINB7 SEZ6L2 SF1 SFN SFTPA1 SFXN2 SGIP1 SGK1 SHC1 SHQ1 SIAH3 SIRPA SIX1 SKA1 SLAMF1 SLC11A2 SLC17A7 SLC19A1 SLC25A1 SLC25A12 SLC25A16 SLC2A4 SLC33A1 SLC35B2 SLC35G3 SLC6A14 SLC7A11 SLF2 SLPI SMAD3 SMC6 SMG6 SMIM14 SMIM5 SMOC1 SMTN SMURF2 SNTA1 SNX25 SOCS2 SOX10 SOX14 SOX15 SP100 SPA17 SPACA1 SPACA9 SPATA13 SPN SPON2 SPTB SPTBN1 SPTY2D1 SRRM3 SSBP3 SSR4 STC2 STK32C SYTL2 TAC3 TANC2 TGFBR2 TGFBRAP1 TIMM22 TLR4 TLR9 TMEM71 TNFAIP6 TNFRSF25 TNIP1 TNIP3 TNNT3 TNRC6A TNS3 TOGARAM2 TOMM40L TOMM7 TOMM70 TP63 TPCN1 TRAF2 TRPC7 TRPM1 TRPM3 TSC22D3 TSPAN2 TSPAN32 TSR2 TUBA1A TYSND1 UBB UBE2B UBE2C UBE2N UBL4B UBR4 UBXN10 UGCG UGT1A6 UNC93B1 UQCR10 UQCR11 USP38 VASP VBP1 VIP VN1R3 VPS16 WARS1 WWP1 YIPF5 ZC3H8 ZCCHC8 ZFP42 ZFPM2 ZFYVE26 ZG16 ZNF267 ZNF589 ZNF804A ZSWIM8 ZZEF1
Column: EMS117977-supplement-Supplementary_Data2.xlsx-6235_preselected_GeneSets-Unnamed_207
Caption: run the final BubbleMap analysis, we used a total of 24 selected gene sets (**Supplementary Data 2**)

Genes (606): AACS AAK1 AATF ABHD17B ABI3BP ABL1 ABLIM2 ACER3 ACKR3 ACKR5 ACTB ACTC1 ACTR1B ADAMTS3 ADGRV1 ADM AGER AGTRAP AK2 AKT2 AKT3 ALAD ALKBH5 AMMECR1 ANKRD13D ANKRD23 ANKRD6 ANP32A ANP32B ANXA7 AP4B1 APC APOBEC3B APOBR APOD APOLD1 AQP1 ARFIP2 ARHGAP28 ARHGAP5 ARHGAP9 ARHGEF26 ARHGEF6 ARID1B ARID4B ARID5A ARL17A ARL2 ARL4C ARL5B ASPHD1 ATAD3A ATP2B3 ATP2B4 ATP4B ATP5MG ATP6V0A1 ATP6V1A ATP6V1B2 ATP8B1 ATRN ATRNL1 BAK1 BAP1 BCL2 BCL3 BLVRB BMAL2 BMS1 BOC BRSK1 BTRC BUB1 C19orf47 C1QTNF7 C1S C1orf105 C3orf38 C6orf89 CA4 CACNA1D CACNA2D2 CACNG4 CAD CALR CARD16 CARMIL2 CASP3 CASQ1 CASZ1 CBFA2T3 CBR1 CCL5 CCM2L CCRL2 CCT7 CD3D CD44 CD55 CD80 CDC42EP3 CDH1 CDH15 CDK6 CELF2 CEP350 CFL2 CHMP1B CILK1 CIMAP2 CKB CLASP2 CLDN1 CLDN7 CNBP CNR2 CNTN1 COL19A1 COL1A1 COL3A1 COL5A2 COL9A1 COMMD3 COX18 COX6A2 COX7C CRABP1 CRB2 CRHR2 CSRP2 CTNNA1 CTNNBIP1 CTSW CX3CR1 CXADR CXCL16 CXCR2 CXCR4 CYB561 CYB5R4 CYP1A1 CYP26B1 CYP2C9 DAAM1 DCAKD DDX3X DDX50 DEFB107A DENND2A DESI1 DHCR7 DHFR DIS3L2 DLC1 DLG3 DNAAF9 DNAJC27 DNPH1 DOCK6 DOK3 DOK4 DPM1 DSG2 DSPP DYNAP DYNLL1 DYNLT2B E2F3 EBAG9 EBF1 EEIG1 EGFR EGR3 EGR4 EHD1 EIF3D EIF4E EIF4G1 EIF4G2 EIF4H ELP3 EML1 ENO1 ENPP1 EPB41 EPO EPOR ERF ERGIC1 ERO1A EVA1B EXOC4 F5 FAM110C FAM184A FAM219A FBL FBN1 FCGR3B FCN1 FES FEV FGFR3 FHIP2A FHL2 FHOD1 FLI1 FLT1 FOXA1 FOXJ3 FOXRED2 FPGS FTHL17 FZD8 GADD45A GAP43 GARRE1 GBP1 GET3 GIP GJD2 GLUD1 GNA15 GNG11 GPC3 GPR17 GPR183 GPRC5B GRAMD2B GREM1 GRHL2 GRK3 GTPBP1 H2BC11 HBA2 HDAC4 HDHD2 HECTD3 HERC1 HEXA HLA-C HLA-DPB1 HLA-DQB1 HLF HMGA1 HNF4A HNRNPC HOXB7 HOXC10 HOXC12 HPRT1 HSD11B2 HSPD1 HSPH1 ICAM1 IDH3B IDO1 IFI6 IFNA5 IGF2BP1 IGF2BP3 IGF2R IGFALS IGFBP5 IKBKB IL12B IL13 IL15 IL18RAP IL3 IL6ST IL7R IMPDH1 IMPDH2 INHBB INPP4A INPP5A IP6K2 ITGA1 ITPR1 ITPRID2 IVNS1ABP JADE1 JAG1 JAML KANK4 KBTBD8 KCNQ1 KDM6A KIF5B KIRREL2 KLC1 KLF8 KLHL29 KLRK1 KPNA7 KRT15 KRTAP13-2 KRTAP21-1 L1TD1 LAG3 LAMTOR1 LCK LCN2 LDLRAD3 LDOC1 LEP LMO7 LPA LRP12 LRRC42 LTA LTB LTB4R2 MALT1 MANEAL MANSC1 MAP1B MAP3K14 MAPK13 MAPK3 MAPKAPK3 MAPRE1 MATN2 MCM4 ME2 MERTK MET METTL3 METTL6 MICA MMGT1 MORF4L1 MRAS MSC MSTN MSX1 MTCH1 MTG2 MTNR1A MTSS1 MVP MYC MYLK MYO10 MYO1E NCALD NCF1 NCLN NCOA5 NDUFA7 NDUFA9 NDUFB10 NDUFB2 NF1 NFATC2IP NFIB NFIL3 NHP2 NNMT NOC4L NOL4 NOS2 NPR1 NPTXR NR3C1 NR3C2 NR4A1 NRIP1 NRIP3 NRK NSUN4 NT5E NTS NUCLEOLIN NXPH1 ODAD3 OR10G9 OR2T27 OR5T3 ORAI2 ORC2 OSM OSR1 OTUB1 OTX1 P2RX1 P2RX6 PA2G4 PACSIN2 PAFAH1B1 PARP14 PAX3 PAX6 PCMTD1 PCSK1 PCSK7 PDHB PDLIM4 PFKL PFN1 PHLPP2 PIGV PIN4 PIPOX PKN3 PLA2G10 PLCL2 PLEKHH3 PLGRKT PLPP3 PLXNB1 PMAIP1 POU4F1 PPM1D PPOX PPP1R12A PPP2R2A PRDM12 PRKAR1A PRKAR1B PRKAR2B PRKCD PROSER1 PRPF40A PRR14L PRRC2C PRRG2 PSMA3 PSMA7 PSMB2 PSMC2 PSMD2 PTBP1 PTCHD4 PURB PURG PYGO2 RAB11FIP2 RAB27B RABGGTB RANBP1 RANBP2 RASIP1 RASL10B RAX RBL2 RBM17 RBM4B RBX1 RCL1 RELL2 REST RFC4 RFX3 RGMA RGS2 RHEX RHOB RHOG RNF145 RNF146 RNF34 RPA3 RPL11 RPL13A RPL22 RPL29 RPL36AL RPLP2 RPN2 RPS11 RPS16 RPS20 RPS27A RRP15 RSAD2 RSRC1 RTN4 RUNX1T1 S100A16 SCAMP2 SCUBE1 SDC4 SDHAF2 SEC24D SELPLG SERPINB3 SERPINB8 SEZ6 SFRP1 SFRP2 SGK2 SGO1 SHANK1 SHKBP1 SIAH3 SIDT1 SIM2 SIRT1 SLC16A8 SLC17A7 SLC1A1 SLC1A2 SLC1A7 SLC25A37 SLC28A2 SLC2A6 SLC36A3 SLC37A4 SLC40A1 SLC6A12 SLC6A8 SLC7A11 SLC9A7 SMARCC2 SMO SORBS2 SOX14 SOX4 SPAG9 SPI1 SPINT2 SPNS1 SPO11 SPRY4 SPTSSA SSBP2 SSBP3 SSH2 SSU72 ST8SIA4 STAB2 STAT1 STK38 STK39 STK40 STUB1 STX3 SULT2A1 SWAP70 SYAP1 SYN3 SYNC SYNJ2BP SYNPR TAGLN TAPBPL TBX3 TCEAL4 TEAD1 TFAP4 TFDP2 TGIF1 TIMP2 TLR5 TLR7 TMEM127 TMEM71 TMEM9B TNC TNFAIP3 TNFRSF14 TNFRSF4 TNRC6A TPM1 TPM2 TPM4 TRAPPC11 TRIM22 TSC22D3 TSPAN13 TSPAN3 TSPOAP1 TSPYL4 TTC1 TTI2 UBA52 UBAP1 UBB UBE2A UBE2B UBE2C UBE2H UBE2S UBQLN1 ULK2 USP20 VASP VDAC2 VDR VEGFB WARS1 WASL WDFY2 WDR1 WRAP53 XIAP YEATS2 YPEL5 ZBTB10 ZG16 ZNF16 ZNF22 ZNF268 ZNF407
Column: EMS117977-supplement-Supplementary_Data2.xlsx-6235_preselected_GeneSets-Unnamed_208
Caption: run the final BubbleMap analysis, we used a total of 24 selected gene sets (**Supplementary Data 2**)

Genes (600): ABCB1 ABCB10 ABHD10 ACP5 ACP6 ACSL1 ACSM2B ACTB ADAMTS4 ADGRD2 ADNP2 ADO ADORA2A ADRA2C AGPAT2 AHCYL2 AHSA1 AKIRIN2 AKR1C1 AMER1 ANO10 AP3M1 APLN APOA1 APP AR ARB2A ARG2 ARHGAP15 ARHGAP24 ARHGAP4 ARHGAP5 ARID2 ARRDC3 ATG12 ATG14 ATP1B1 ATP5MJ ATP6V1D AZGP1 BAG1 BAK1 BAMBI BCL2L13 BEST1 BEX2 BHLHE41 BIN1 BIRC3 BMI1 BTG2 C1QA C1QC C1orf116 C2CD4D CA10 CA12 CA2 CABP2 CACNA2D3 CACNG3 CAD CADM1 CALCOCO2 CAMSAP1 CAP1 CAPG CAV1 CBFA2T2 CBFA2T3 CBX2 CCDC102A CCDC136 CCDC39 CCDC80 CCL11 CCL21 CCL28 CCL8 CCN1 CCNB1IP1 CCND1 CCR1 CD1D CD209 CD69 CD83 CDC20B CDC42 CDC42EP3 CDH3 CDK13 CDKN1B CENPF CENPO CEP63 CFL2 CISD1 CKAP4 CLDN8 CLIP1 CLU CMKLR2 CNTD1 CNTN6 CNTNAP2 COL1A1 COL27A1 COMMD4 COX7A2L CREBL2 CREM CRKL CRMP1 CSF1R CST9L CTF1 CTR9 CTTN CXADR CYB5R4 CYBRD1 CYC1 CYTH1 CYTIP DCX DDR1 DDX3Y DHRS3 DKK3 DLAT DLD DLG2 DMP1 DMRT1 DNAJA1 DNAJB1 DNASE1 DNM1L DNMT1 DPP6 DPYSL5 DSG1 EBF3 EBI3 EBP ECHS1 EDNRA EEIG2 EGR2 EIF3B EIF3F EIF4G1 EML4 ENG ENHO EOGT EPB41 EPHA4 EPN3 EPS15 ESR1 EYA4 EZR FAM13B FAM162A FAM3C FAM53B FASTKD3 FBRSL1 FBXL22 FBXO33 FBXO34 FCER1A FGB FGF12 FHOD1 FKBP2 FLT1 FLVCR2 FMNL1 FOS FOXJ3 FRMD4A FRY GABBR1 GAN GAP43 GAST GATA3 GBP1 GBP2 GCNT2 GDF3 GEMIN4 GGNBP2 GID4 GJA3 GLUD1 GNG12 GPC4 GPR15 GPR183 GPR87 GRB2 GRM8 GSC GSTM2 H2AB2 HCRT HDC HERC5 HIPK1 HLA-B HLA-DRB5 HMGCR HMMR HMX2 HOXB8 HOXD13 HS3ST3A1 HSPA1B IBTK ID4 IFI27 IFIH1 IFNA16 IL11 IL18 IL1B IL1R1 IL34 INHBA IP6K2 IPO7 IRF8 ISCU ITGA5 ITGAV ITGB1BP2 ITGB2 ITGB4 JAM3 JMJD6 JTB KCNE1 KCNH7 KCTD16 KIF11 KIF1B KIRREL2 KIRREL3 KIZ KLF10 KLF3 KLF4 KLF6 KPNB1 KRAS LAMA3 LAMB2 LAT LCMT2 LCOR LCP1 LDB3 LEP LHX9 LIFR LIMD2 LMTK2 LPL LRIG1 LRRFIP2 LYST MAF MAFA MAPK14 MAPK9 MAPKAPK3 MATR3 MBNL2 MCM6 ME1 MECP2 MGRN1 MMUT MOCS1 MON1A MORC4 MOXD1 MPHOSPH6 MPO MRPL36 MSC MSTN MTNR1B MTTP MYH10 MYH11 MYH14 MYH9 MYL11 MYO1D MYO5A MYO5B NCOA3 NDUFA1 NECAP1 NEDD4 NFAM1 NFASC NIBAN3 NKD2 NKX2-1 NOL4 NPTX1 NR1H2 NR4A1 NREP NRG1 NRIP2 NRIP3 NRXN3 NSUN4 NTMT1 NTN4 NUCLEOLIN NUDT14 NUDT3 NUP205 NXPH1 NYX OMG OR10S1 OR5T1 OSR2 OTX1 OTX2 OXCT1 PACSIN2 PAFAH1B1 PAK4 PANK2 PARP9 PAX3 PAX6 PAX8 PCDH7 PCDHA10 PCDHAC2 PDE7A PDE7B PDP1 PDZK1 PFDN6 PFKL PFN2 PGA3 PGLS PGLYRP1 PHC1 PIDD1 PIGT PIGW PIP4K2A PIR PITPNM3 PKLR PLA2G1B PLA2G3 PLCG2 PLEKHO1 PLK3 PLXNA3 PMEPA1 PNKD POLE4 POLM POLR2L POP4 POSTN PPIE PPIP5K2 PPM1D PPM1F PPM1L PPP1CC PPP1R12A PPP1R14C PPP1R7 PPP2R1B PPP2R3A PRKAG2 PRKCG PRKCH PRKCI PRKD2 PRNP PRRC2C PRTN3 PSD3 PSMA4 PSMB1 PSMC2 PSMD1 PSMG2 PTCH1 PTGR3 PTH2 PTPN22 PTPRN PTRH1 PURA QKI RAB8A RABL6 RAE1 RALB RALBP1 RAMP2 RARS1 RAX RBM8A RCC1 RDM1 RELL2 REM2 RFLNB RGL1 RGS1 RHOB RHOC RHOD RHOQ RIF1 RNF144B RNPS1 ROBO3 ROGDI RPL10 RPL14 RPL23A RPL26L1 RPL32 RPL35 RPL9 RPS17 RPS28 RPS3 RRP8 RTL3 RTN4RL1 RUNX1T1 S100A12 SAA4 SCARA3 SCN2A SCRT2 SDCBP2 SDSL SEC24C SELENOP SELP SELPLG SEMA6D SEMA7A SERINC2 SERPINA3 SERPINB9 SERPING1 SETD1A SETD2 SEZ6L2 SH2D3A SH2D3C SH3BP4 SH3GLB1 SIRPA SLC16A3 SLC2A3 SLC35A5 SLC7A11 SMC6 SMPD3 SMTN SNRPB2 SNX13 SNX17 SORBS3 SOX10 SOX12 SPRY1 SPRY3 SPTY2D1 SRF SRGN SRI SRRM4 SRSF2 SSBP3 ST13 ST3GAL2 ST3GAL5 ST6GAL1 STAR STAT1 STAT2 STEAP4 STRBP SULT1C2 SULT2A1 SV2A SYCE2 SYNPO2L SYT9 TACC1 TACC2 TACR1 TAGLN2 TAPBP TARBP2 TDG TDRD7 TFPI THEMIS2 THOC1 TIAM2 TIFA TLE4 TLR4 TMBIM6 TMEM183A TMEM201 TMEM258 TMEM45A TMEM45B TMEM62 TMOD2 TMPRSS13 TMSB10 TNFRSF1B TNFRSF4 TNFRSF8 TNFSF10 TNFSF11 TNNI3K TOGARAM1 TOMM40 TPH1 TPM1 TRAPPC11 TRAPPC6A TRDN TRIM3 TRIM47 TRPC6 TSPYL5 TTC39A TTK TUBA4B TUBB4B TUFT1 TXK TXNRD3 TYROBP UBA7 UBE2N UBL3 UBR4 UBXN10 UGT2B10 UST UTS2R VAMP3 VIP VPS11 VPS29 VPS37D VPS8 WBP11 WDFY3 WDR48 WNT7A XBP1 YTHDC1 ZBTB1 ZBTB35 ZCCHC17 ZCCHC24 ZCCHC7 ZCWPW1 ZFY ZIC4 ZKSCAN8 ZNF423 ZNF689 ZNF706 ZSCAN2 ZZEF1
Column: EMS117977-supplement-Supplementary_Data2.xlsx-6235_preselected_GeneSets-Unnamed_209
Caption: run the final BubbleMap analysis, we used a total of 24 selected gene sets (**Supplementary Data 2**)

Genes (600): ABCA1 ABCD3 ABCF1 ABCG1 ABHD3 ABHD5 ABLIM3 ACAN ACSL5 ACTC1 ACTR2 ACVR1 ACVR2A ADAMTS5 ADCY1 ADCY2 ADH4 ADSS2 AHNAK2 AHSP AKAP7 AKIRIN2 ALDH4A1 ALDH6A1 ALPL AMER1 ANKRD10 ANKRD37 ANO1 ANO2 ANXA5 ARF1 ARHGAP12 ARHGAP15 ARHGAP27 ARHGAP29 ARHGAP30 ARL6IP5 ARPP21 ASS1 ATP5MK BAG3 BARD1 BATF BBS10 BHLHE40 BMP4 BOLL BRK1 BTG3 BZW1 C11orf52 C12orf57 C1S C1orf35 C2CD3 CA2 CA3 CACNA2D3 CADM2 CAMK4 CANX CAPZB CASD1 CASP7 CASQ1 CASQ2 CBFA2T3 CBX4 CCDC22 CCL25 CCL3L3 CCL5 CCNH CCNT2 CD68 CD79B CDC42 CDH3 CDH5 CDIN1 CDK6 CDK8 CDKN3 CDYL CDYL2 CEBPD CENPE CEP170B CFL1 CFL2 CHD7 CHMP1A CLASP2 CLDN2 CLDN4 CLGN CLTA CLTC CMPK1 CMTM6 CNIH2 CNOT10 COL15A1 COL1A2 COL4A2 COL4A3 COPRS COX6B1 CRH CRYGB CRYGS CTDSP2 CTH CTSV CTSZ CUZD1 CXCL12 CXCL14 CXCL2 CXCL9 CYBRD1 CYCS CYP2B6 DACH1 DALRD3 DDB2 DDIT3 DDX3X DEAF1 DEPDC1 DGKA DHODH DICER1 DLC1 DLGAP5 DMD DNAJB4 DNAJB5 DNMT1 DOCK4 DOCK9 DPEP3 DPP4 DUSP22 DUSP5 DYNLL1 EBP EDEM3 EDN1 EDN3 EGLN2 EGR1 EGR2 EGR3 EIF3G EIF4G1 EIF4G2 EML4 ENPP1 EPB41L2 EPHA7 EPN2 EPN3 ERN1 ERN2 EXOSC6 EYA1 EYA4 F2 F2RL2 FBRS FBXO30 FCN1 FDX1 FGB FGFR2 FGL2 FGR FILIP1 FOLR1 FOS FOXJ2 FTHL17 FUT7 FXYD7 GADD45B GAS6 GATA1 GATA3 GBP4 GCM1 GDF15 GFAP GJA1 GLI2 GPCPD1 GPR26 GRN GSC GSK3B GTF3C2 GZMM H4C5 HARBI1 HDX HECTD2 HEY1 HIPK1 HIPK3 HLA-DPA1 HMOX1 HNRNPD HOATZ HOXC10 HOXC11 HPRT1 HPS1 HSD11B1L HSF2 HSP90AA1 ID1 ID2 IER3 IFIT5 IFNA8 IFNG IGFBP2 IL21 IL22RA2 IL27RA IL3RA IL4 IMPACT ING3 INHA INTS13 IP6K2 IPO7 IRAK1 IRF7 IRS1 IRX4 IRX5 ITGA2 JSRP1 KANSL1L KCNJ9 KCNQ4 KCNQ5 KDM3B KIF1B KIF1C KIFC1 KLF10 KLHL24 KMT2A KPNA3 KPNB1 KRIT1 KRT27 KRT85 KRTCAP2 LAG3 LAT2 LBR LCN2 LCOR LDB1 LDHA LDOC1 LEPR LIF LIG4 LMTK2 LRP6 LSM14A LUC7L3 LUM LYPLA1 MAB21L2 MAEL MAP1A MAP1LC3B MAP4K1 MAPKAPK3 MBNL2 MCL1 MCM2 MCM6 MED14 MEFV MET MFSD6 MGLL MKRN1 MMD MOAP1 MOB4 MOSPD1 MRPL27 MRPL33 MRPL44 MRTFA MSN MSR1 MSRB3 MSS51 MTERF2 MTHFR MTMR11 MXD1 MYB NBN NCDN NCOA1 NCOA3 NCOA6 NCS1 NDP NDRG1 NDUFA10 NDUFAF7 NDUFS8 NEDD4 NEFL NFIA NFIX NFX1 NIF3L1 NLGN3 NLRP2B NMB NMT1 NOL3 NOL4 NOS2 NPR1 NPTX1 NR3C2 NRXN2 NRXN3 NSMF NT5E NTN3 NUDT2 NUFIP2 NUP153 OAT OGDHL OGG1 OLFM2 OR11G2 OR6T1 OR8K1 OSBPL9 OSM OTUD4 OTX1 OTX2 OVOL2 P2RX1 PABPN1 PACRG PACS1 PAK6 PALM2AKAP2 PANK1 PARD3 PAX1 PAX2 PCDH20 PCDH7 PCDHA10 PCDHA11 PCGF5 PDE4DIP PEG3 PER3 PEX5L PF4 PFN1 PFN4 PGK1 PGLYRP2 PHACTR3 PHACTR4 PHB2 PHF23 PIGV PIK3CA PIK3R1 PIP4K2C PIP4P2 PIP5K1B PITPNA PKN1 PLAG1 PLCG2 PLCH2 PLPP3 PMM1 PNMA1 PNRC1 POC1B POLG2 POU2F3 POU5F1 PPM1D PPP1R14B PPP3R1 PRDM10 PRICKLE2 PRM1 PRMT7 PROC PROS1 PROSER1 PRRG1 PSD PSMB2 PSMD2 PSMD3 PSMD4 PSME3 PSMG4 PTCHD4 PTGER4 PTHLH PUDP PURA PURG RAB38 RACK1 RALB RAMP3 RAN RANBP2 RARA RARRES2 RASAL1 RASGRF2 RBM39 RELT REXO2 RFC2 RFC4 RFX5 RGS2 RHOB RHOJ RIF1 RING1 RND3 RNF144B RNF43 RPL23A RPL27 RPL31 RPL39 RPP14 RPS18 RPS4Y2 RPS7 RREB1 RSU1 RTN1 RTP3 RWDD3 S100A8 S1PR1 SALL1 SALL2 SAMM50 SCFD2 SCN8A SCO2 SCRN1 SDC1 SDHAF2 SDHD SEMA6C SERINC2 SERPINC1 SEZ6 SF3B1 SFRP2 SIAH3 SLA SLA2 SLC13A2 SLC16A3 SLC1A2 SLC20A2 SLC25A31 SLC26A1 SLC30A3 SLC33A1 SLC35C1 SLC35E4 SLCO1B1 SLCO2B1 SLN SMARCD1 SMC6 SMIM19 SMOC1 SNTB2 SNX12 SNX27 SOX10 SOX12 SOX14 SOX17 SOX5 SPARC SPIB SPINK1 ST6GAL1 ST6GALNAC4 STAT3 STEAP4 STIM1 STX17 STXBP6 SV2B SYNGR1 SYTL1 TAB1 TAP1 TBCC TBL1X TDO2 TDRD6 TEF TFPI TGIF1 THEMIS THY1 TJP1 TLR8 TM4SF4 TMEM100 TMEM43 TMEM71 TMEM95 TNFAIP3 TNFRSF10B TNFSF13B TPGS2 TPM4 TPP1 TRIL TRIM11 TRPM4 TSC1 TSC22D3 TSPAN6 TSPAN7 TSPAN8 TUBGCP4 TUSC2 UBE2E2 UBE2E3 UBE2N UBE2Q1 UBE2Z UBR5 UBXN2A UCK2 UCN UMOD UNC13D UNC50 UQCRH UQCRHL UTP3 UTP4 VAMP8 VAPA VAV3 VCAN VCPIP1 VGF VIL1 VPS13B VPS36 VSIG10 WFDC6 WNK1 WNT3 WNT4 YARS2 YIPF4 ZBTB1 ZCCHC8 ZFR ZFYVE21 ZIC1 ZNF414
Column: EMS117977-supplement-Supplementary_Data2.xlsx-6235_preselected_GeneSets-Unnamed_210
Caption: run the final BubbleMap analysis, we used a total of 24 selected gene sets (**Supplementary Data 2**)

Genes (592): A2M ACADM ACHE ACOT4 ACTG2 ACTN2 ADAMTS6 ADCY2 ADGRF4 ADGRG4 ADM ADPGK ADSS1 AEBP1 AGO4 AIF1 AIM2 AKAP8 AKIRIN2 AKT1 AMBP AMY1B ANKRD12 ANXA2 AP1M1 APOC3 APP ARHGAP10 ARHGAP29 ARHGAP5 ARHGEF25 ARL1 ARL3 ARL5B ARMC8 ARPC1B ARPC5 ASPHD1 ATAD3A ATG13 ATG9A ATP5PB ATP6V1A ATXN3 AXL BACE2 BBX BCAS1 BCAT1 BDKRB1 BID BIRC3 BMP7 BTAF1 BTG3 C1QB C1QC C1QTNF2 C2CD3 C8orf82 C9orf40 CA5A CA6 CA7 CAB39 CACNA1C CACNA1G CALCOCO2 CALCRL CALD1 CALR CAMK1D CAMK2B CAMK2D CANX CASQ1 CASQ2 CCDC6 CCDC60 CCDC69 CCL11 CCL18 CCL19 CCL5 CCL7 CCN4 CCNG2 CCNL1 CCR1 CCT6A CD3G CD40LG CDC42 CDCA7L CDIN1 CDK11A CDK5RAP2 CEBPD CEP63 CFAP69 CHFR CHRNA1 CHST2 CIAO2A CIMAP1B CKMT2 CLCN2 CLDN8 CLEC7A CLPP CNN2 CNTN6 CNTNAP1 COL20A1 COL4A3 COL6A1 COPS7B CORIN COTL1 CPAMD8 CPXM1 CRLF1 CRY1 CSMD3 CTDSPL CTDSPL2 CTLA4 CTNND1 CTSB CTSH CXADR CXCL16 CXCR3 CYB5D2 CYP27A1 DAPK3 DCTN4 DDB1 DDB2 DDHD2 DDX51 DENND1A DHFR DHX35 DHX9 DIO3 DLAT DMC1 DMRT1 DNAI1 DNAJB5 DPF3 DUOX1 DUSP6 DYRK1A ECD EFNA1 EGR2 EGR3 EIF3E EIF3H EIF4G1 ELF3 ELOVL7 ENDOD1 EPCAM EPN1 EPN2 ESR1 ETFBKMT EVL EXOC4 EYA1 EYA2 FAAH FABP4 FAM171A1 FAM89A FBN1 FBXW11 FCER1G FER FGF13 FGFR4 FGG FGR FIBP FIG4 FKBP1A FLOT1 FOCAD FOS FPR1 FRMD4A GDNF GJC2 GLA GPATCH2L GPC3 GPHB5 GPR171 GPR18 GPX3 GRK5 GRM8 GSE1 GSR GUCA1B H1-2 H2AZ2 H3C4 HDAC9 HEBP1 HEXB HIPK1 HLA-DRB1 HLA-DRB4 HMGA1 HMGCLL1 HMMR HOXB3 HOXB6 HOXC10 HOXC11 HRG HRH3 HSD17B1 HSD17B12 HSPA1L HSPA9 HYPK IDO1 IFI16 IFIT1 IFITM2 IFNA4 IFNA6 IGF2BP1 IGF2R IL3 IL33R IL36R IL5 IL6 IMP4 ING4 INPP5D INS IPO7 IRF8 ITGA5 ITGA6 ITGAX ITIH3 KATNA1 KCNJ3 KCNQ4 KCTD12 KDM3A KIDINS220 KIF1C KIF22 KITLG KLHL2 KLK6 KNG1 KRT76 KRT85 KRTAP11-1 LATS1 LBP LCP1 LCT LDB2 LGALSL LGR4 LPCAT1 LRMDA LRP2BP LTA LYL1 MAD2L2 MAGI1 MAP3K5 MAPKAPK2 MARCHF5 MARK4 MBNL1 MBNL2 MCM6 MCMBP MCU MED27 MFAP3 MFAP3L MGAT4A MGMT MGST1 MIA2 MKX MLXIPL MMS22L MOG MPP2 MRPS23 MSMO1 MT2A MTR MYBL2 MYO1F MYOF NDN NDST1 NDUFA11 NDUFA3 NDUFB10 NDUFB3 NDUFS4 NETO1 NEUROG3 NFATC4 NFIL3 NFKBID NFKBIZ NKX2-1 NLRC4 NMBR NME1 NMNAT2 NOA1 NOS1AP NQO2 NR4A3 NR6A1 NRXN3 NSRP1 NUDCD1 NUDT1 NXPH1 OLIG2 OMG OR13C4 OR2G2 OR4D5 OR5M9 ORM2 OSBPL7 OTX2 P2RX7 PAFAH1B1 PAK3 PAK6 PALM2AKAP2 PANK1 PANK3 PARP8 PAX2 PAX3 PBX1 PBXIP1 PCBP1 PCDH7 PCDH9 PCDHA11 PCDHA12 PCYT1A PCYT1B PDCL3 PDE9A PDK4 PEMT PER2 PEX5L PGA4 PGGHG PHC1 PHF6 PIGF PIK3CB PIK3R1 PIP4K2A PKLR PKN3 PKP1 PLBD2 PLD3 PLEKHG6 PLEKHH3 PLPP1 PNPLA5 POLD4 POU3F2 POU4F1 PPARG PPIL4 PPM1A PPM1E PPP1R12B PPP1R15A PRAF2 PRKAG2 PRKCZ PROCR PRR5L PRRX1 PRX PSD PSMB1 PSMB10 PSMB3 PSMB9 PSMC3IP PSMD3 PSMD4 PTCHD4 PTGER2 PTGER4 PTK7 PTMA PTTG1IP PURA PURG PXMP2 PYGB QKI QPCT RAB20 RAB3IL1 RABL6 RAI1 RALGDS RASGRP1 RASGRP2 RASGRP3 RASSF2 RASSF9 RBFOX1 RBM26 RBMX RBPJ REL RER1 RETREG2 RFC3 RFX1 RHOA RHOB RHOH RHOV RIPK2 RNASET2 RNF125 RNF170 RNF41 RORA RPH3A RPL23 RPL6 RPL7L1 RPS13 RPS19 RPS2 RPS3 RPS6KB1 RSBN1 RSRP1 RUNX1T1 RYR2 SACK1H SAMD10 SAMM50 SAMTOR SBF2 SCN4A SCOC SDC1 SEC61A2 SEL1L3 SELPLG SENP2 SEPHS1 SERPINB1 SERPIND1 SHANK1 SHC3 SHKBP1 SHROOM1 SIAH3 SIGMAR1 SLC11A2 SLC1A4 SLC22A23 SLC25A14 SLC25A38 SLC25A52 SLC30A8 SLC38A10 SLC41A1 SLCO3A1 SMOC1 SNAI2 SNRPN SNX12 SNX16 SNX7 SNX9 SOX11 SOX12 SPEF1 SPINK5 SPON2 SPRR2B SQSTM1 SRF SRM SSBP3 SSMEM1 SSX2IP ST3GAL2 STAM2 STAT5A STAT5B STEAP3 STMN3 STUM SUCLG1 SYK SYNGR1 TAB2 TBC1D1 TBC1D22B TBCC TBX21 TCF7L2 TEX35 TFAP4 TFDP2 TJP1 TLK2 TLN1 TMED5 TMED9 TMEM108 TMEM123 TMEM45A TMEM54 TOGARAM1 TPBG TPM3 TRIB1 TRIM8 TRPM6 TSKU TSPAN6 TTC1 TUBB2B TUBD1 TYROBP UBA52 UBB UBD UBE2V2 UBE2W UBE4A UBL3 UQCRH UROD VAC14 VAMP2 VAPA VAX1 VCL VCP VGLL2 VIL1 VSIG2 WDR6 WFIKKN1 WNK1 ZBTB17 ZBTB25 ZC4H2 ZCCHC2 ZFP28 ZFPM2 ZIC5 ZMYND11 ZNF117 ZNF14 ZNF581 ZNF8 ZYX
Column: EMS117977-supplement-Supplementary_Data2.xlsx-6235_preselected_GeneSets-Unnamed_211
Caption: run the final BubbleMap analysis, we used a total of 24 selected gene sets (**Supplementary Data 2**)

Genes (576): ABL1 ACVR1 ADAMTS7 ADARB1 AGBL4 AGO1 AGPAT4 ALDH1B1 ALDH2 ALX3 AMBN ANKMY2 ANKRD28 AP4M1 APEX1 APOBEC3A ARCN1 ARHGAP20 ARHGAP8 ARHGEF18 ARHGEF7 ARID1A ARID5A ARK2N ARPC3 ARPC4 ARPC5L ARSB ASAP1 ATAD2B ATG16L1 ATP5MG ATXN7L2 B3GNT5 BAD BARX1 BAX BCKDK BCR BEGAIN BET1L BIVM BMAL2 BMPR2 BSG BTN3A3 BZW1 BZW2 C1QC C5orf24 C6 CA4 CA8 CAB39 CABP1 CAMK1G CAP2 CARMIL3 CASP6 CASQ2 CCDC122 CCDC28B CCDC6 CCDC60 CCL2 CCL3L1 CCNB1 CCND2 CCNL2 CCT2 CD1D CD274 CD302 CD3G CD80 CD82 CD9 CDC37 CDH1 CDH5 CDK5R2 CDK6 CDS2 CELSR1 CEND1 CEP120 CEP95 CFHR2 CFL2 CHD2 CHMP1B CHMP2A CHRM1 CHST2 CIDEB CIMIP4 CKS1B CLCA1 CLDN16 CLEC4D CLIC5 CLTA CLVS1 CNN1 CNR1 CNR2 CNTD1 CNTN2 CNTN6 COL21A1 COL27A1 COL2A1 COL6A2 COX6A1 COX6B1 COX6B2 COX7A1 COX7A2 CPA3 CPNE1 CREBZF CRK CRTAM CSF2 CSK CTSC CTSD CTSS CUL3 CX3CL1 CYB5R1 CYCS CYP2R1 DAB2IP DACH1 DDB2 DDOST DDR1 DDR2 DDX51 DEFB136 DENR DGKA DLG2 DNAJC1 DOCK3 DPF3 DRD4 DTX3L DYRK2 E2F3 E2F4 EBF2 EBP ECM1 EDA EDAR EGLN3 EGR1 EGR2 EGR3 EHD3 EIF3I EIF4G1 ELMO1 ENOX1 ERRFI1 ETF1 ETFA EVI2A EWSR1 FADD FAM13B FAM162A FAM180A FAM20C FAXDC2 FBN2 FBXW7 FFAR4 FGF9 FGG FILIP1 FKBP1B FKBP2 FKBP4 FKBP7 FLOT1 FMNL2 FMR1 FOS FOSL1 FOXJ3 FOXP1 FSIP2 FYN FZD1 FZD4 FZD5 GABRG1 GABRR1 GALNT14 GALNT15 GCDH GEM GFPT2 GFRA3 GH2 GHRL GLRX GOSR1 GPAM GPER1 GPNMB GPR162 GPRC5C GPSM3 GRAMD1B GRM5 GRM6 GRPR GSC GSTO1 GTF2A1 GTF3C6 H2AC25 HABP4 HAGHL HBA1 HDAC3 HLA-DRB5 HMGB1 HNRNPR HOMER3 HOXA10 HOXB3 HOXC10 HOXC11 HOXC12 HPS5 HS3ST1 HSD17B6 HSPD1 HYPK ICAM1 ID2 ID3 IDH3G IFI30 IFIT2 IFITM2 IFNA4 IFNA8 IFT43 IL12A IL22 IL23R IL2RG IL36G IL6 IPO4 IPO7 IRF6 ITGAM ITGB1 ITIH2 ITIH3 JAK2 KCNC2 KCNK1 KCNS1 KDM3A KIR2DS2 KIRREL3 KPNA5 KRAS KRT7 KRTAP11-1 KYNU LAMA3 LAMP5 LAT LAT2 LBX1 LCK LCOR LDB1 LGALS4 LRCH2 LRRFIP2 LSR LY86 MACROD1 MAG MAP1A MAP2K6 MAPRE1 MATR3 MBNL2 MBP MCM3 MCM5 MED13L MED30 MEIS1 MEN1 MGST1 MLXIP MMP19 MOAP1 MPG MPPED2 MRPL13 MRPS12 MSH3 MT1A MT4 MTHFR MTMR2 MYH10 MYH11 MYO1F NACA NAGPA NAPEPLD NCKIPSD NDC1 NDEL1 NDN NDRG1 NDUFA13 NF1 NFAT5 NFYC NIBAN1 NINJ1 NLRC4 NLRP3 NME1 NPR3 NPY NRG1 NRIP3 NRK NSF NUDT9 NUP214 OR10J1 OR6Q1 OR9G1 OSBP OSBPL1A OSM OSR2 OTX1 OTX2 P3H1 PADI1 PAK4 PARP8 PBX1 PCBP2 PCDH7 PCDH8 PCDHA12 PCDHGB5 PCGF5 PCOLCE2 PCP4 PCSK1N PDE7B PDGFRB PDPK1 PDPN PEG3 PFKM PHACTR2 PHC1 PHF20L1 PHF6 PHKG2 PHYHD1 PI4KB PIK3CD PIK3R1 PINK1 PIP4P2 PKLR PKM PLA2G5 PLCB1 PLCB3 PLCG1 PLEKHA6 PMPCA PNKD POLR3K POU5F1 PPA2 PPARGC1B PPM1D PPM1L PPP3R1 PPP4R3B PRDM12 PRELID1 PRKCD PRKCG PRKCH PRMT5 PRR7 PRSS37 PRSS8 PRX PSD PSMA4 PSMB4 PSMD14 PSTPIP1 PTGES2 PTGES3 PTGR3 PTK2 PTMA PTPN2 PTPRF PTX3 PURA PWWP2B PXDC1 PYDC1 QKI RAB8B RAC3 RAP1A RAP1GAP2 RAP2A RARRES2 RASGRP1 RASGRP4 RASSF9 RBIS RBMS2 RELA RFC4 RFTN1 RGL1 RHOB RHOJ RNASE6 RNF111 RNF152 RNF4 ROBO1 ROCK1 ROR2 RPL37 RPP40 RPS14 RPS20 RPS6KB1 RPS7 RRAGA RRM2 RSF1 SATB1 SAXO2 SCGB1A1 SCN3B SDC1 SERPINE1 SEZ6 SH2D1B SH3GLB2 SHANK2 SHC3 SHH SIX6 SKP2 SLA SLC10A3 SLC16A3 SLC16A5 SLC25A31 SLC25A44 SLC25A47 SLC2A6 SLC39A10 SLC67A1 SLC7A1 SLC7A11 SLC7A3 SLIT3 SMC6 SMTN SNRNP40 SNX18 SOD2 SORL1 SPCS2 SPINK2 SPOCK1 SPSB1 SSBP2 SSBP3 ST6GAL1 ST8SIA4 STAT4 STAT5B STON2 SUPT5H SYNJ1 TACR1 TBCC TFEC THNSL1 TIRAP TLK1 TLR1 TLR4 TLR6 TLR9 TMC3 TMED5 TMEM184B TMEM203 TMEM212 TMEM62 TMEM88 TMX4 TNFRSF13C TNFRSF1A TNFRSF21 TNFSF13B TNIP3 TNNI3K TNS2 TOR2A TPT1 TRA TRAPPC11 TRMT2A TRMT6 TSC22D2 TSC22D4 TSHB TSPAN5 TTLL7 TUFT1 UBE2A UBE2D1 UBE2D3 UBE2H UBE2L6 UGP2 UNC5D UQCRH USP39 USP9X VAT1L VBP1 VCAM1 VEGFA VGF VPS11 VPS16 VPS26B VSNL1 WASHC5 WEE1 WNT3A ZFX ZFYVE16 ZNF415 ZNF800 ZXDB
Column: EMS117977-supplement-Supplementary_Data2.xlsx-6235_preselected_GeneSets-Unnamed_212
Caption: run the final BubbleMap analysis, we used a total of 24 selected gene sets (**Supplementary Data 2**)

Paper: PMC7610367 (part 6 of 42)
